Paper: PMC11781955
Source: Rummagene, which extracts columns of genes from supplementary tables. Genes are given as human symbols even where the study used another organism, and not in the table's order.

Column: v1.xml-Table_1-Biomarkers
Genes (15): COMT, RYR1, VKORC1, CYP2B6, CACNA1S, G6PD, DPYD, TPMT, IFNL3, CYP2C19, OPRM1, CYP4F2, NUDT15, CYP2C9, CYP2D6
